Paper: PMC6814715
Source: Rummagene, which extracts columns of genes from supplementary tables. Genes are given as human symbols even where the study used another organism, and not in the table's order.

Column: 41467_2019_12910_MOESM3_ESM.docx-5-Proteins_involved_in_chondrogenesis_52_proteins
Caption: Saxne26, 14 cartilage matrix genes showed strong positive correlation in their transcript abundance (Fig. **1a**)  Supplementary Information
Genes (5): ALG2, BMAL1, BMP2, BMP4, CHP1

Column: 41467_2019_12910_MOESM3_ESM.docx-5-Proteins_involved_in_chondrogenesis_52_proteins_1
Caption: Saxne26, 14 cartilage matrix genes showed strong positive correlation in their transcript abundance (Fig. **1a**)  Supplementary Information
Genes (7): CCN1, CREB1, DHH, ENPP1, FGF18, FGFR3, GDF5

Column: 41467_2019_12910_MOESM3_ESM.docx-5-Proteins_involved_in_chondrogenesis_52_proteins_2
Caption: Saxne26, 14 cartilage matrix genes showed strong positive correlation in their transcript abundance (Fig. **1a**)  Supplementary Information
Genes (8): GRN, GSK3A, GSK3B, HHAT, HIF1A, HMGB2, IHH, NFKB1

Column: 41467_2019_12910_MOESM3_ESM.docx-5-Proteins_involved_in_chondrogenesis_52_proteins_4
Caption: Saxne26, 14 cartilage matrix genes showed strong positive correlation in their transcript abundance (Fig. **1a**)  Supplementary Information
Genes (6): REL, RELB, RHOA, SHH, SMAD3, SOX11

Column: 41467_2019_12910_MOESM3_ESM.docx-5-Proteins_involved_in_chondrogenesis_52_proteins_5
Caption: Saxne26, 14 cartilage matrix genes showed strong positive correlation in their transcript abundance (Fig. **1a**)  Supplementary Information
Genes (5): SOX12, SOX4, SOX9, VNN1, WNT3A
